Paper: PMC7668098 (part 3 of 10)
Gene lists read by software from the paper's tables and supplementary files (Rummagene). Names were converted to human gene symbols, whatever the organism studied; row order is not kept.

Column: pnas.2011884117.sd12.xlsx-upregulated_DE_genes-GABA_RNA_Hu-up-DE_genes
Genes (420): PCDHA6 TNXB AHI1 MRI1 TLR10 ZNF726 TMEM232 GGT1 LRRC75B CYP2C8 LPAR3 PLG CYP4X1 ZNF667 ANKRD7 PCDH7 ZNF879 NRBP2 TRIM16 RHPN1 TRIM69 ZNF768 ZNF273 TMEM175 SPTSSB TBX15 NFYB BRME1 CC2D1A CNBD2 MRPS25 ZNF276 HYDIN PIGO ITK MNMIP1 SPA17 WNT2 ACAD11 EFHC1 RNASEH2C LRRC36 FAM110C SLC27A3 RTEL1 GARIN1A SGSH GOLGA8Q TXNDC12 SF3A2 RIC3 GRAMD2B AKR1C2 KDM5D NAT14 RFC5 MTMR11 THBS4 ADAMTS20 CD24 CSAD MAP3K7CL NSUN6 MTX1 TIMM29 ASNS CAPN2 ZSCAN16 MTERF4 SMIM29 PRR5 ASTE1 ITGA1 PCCB TRPC6 UVSSA CHMP3 TRPA1 F2RL2 CCDC170 C12orf60 ZNF124 ERI2 HBEGF ZBBX SIDT1 MORN1 LMOD3 PHYKPL RRP7A GSDMB CCDC78 CHRD ACD AGPAT4 IFT27 SULT1A1 ENPP3 ALDH1A3 SDR39U1 CIRBP LSS CENPW CCNA1 RSPH1 FZD3 PYROXD1 SYNPO2 TPD52L2 PCDH11X WDR6 ATP5MC2 DELE1 RBM48 CLDN4 UGGT2 UNC119 ADAM12 SHC1 MAN2B2 MORN3 FN3K POLE SUOX CCDC125 PPM1M GMIP ULK3 METTL17 DIRAS3 CD200R1 SHISA7 KNTC1 C1S AHR CAT TIMELESS CDC42SE1 RSKR AP1S3 C17orf107 TAC3 PAQR7 URB1 LYSMD4 GBP2 NAA10 CERS5 STK31 HDDC2 RNF123 SGCZ PHC1 ARHGEF28 CRISPLD1 INSYN2B SHC2 GYPA RABIF ODF2L SCNN1D SPSB2 UPP2 FREM2 CPNE8 MELTF PLEKHG2 MOK ZNF518B C9orf72 GPR61 IQCN TMEM138 MZF1 APEX1 RNF181 ARL17A IGSF10 ACKR3 ATP5PF LRP2BP NPM2 COA6 NLRP3 BAHCC1 CELF1 PTGER3 CCDC171 MRAP2 ANKRD49 KYAT3 DDA1 BRD1 CYFIP1 PCDHA4 SSH3 WHR1 KCNJ5 SULT1A2 ATF7IP2 TBX3 SPESP1 NIT1 PRC1 JPT2 ACCS LPAR2 NR1H3 TUBE1 HES4 JRK GSDME RAD52 PLPP5 COL6A1 DNAH2 BOLA2B FFAR4 NMU UPP1 DRC2 SSR3 TOGARAM2 SLC12A8 SRSF8 ZNF547 CMC1 NAGK CCDC24 KIZ PDCD7 FBXO44 DPM2 PTPN18 ZNF530 PFDN5 ETFDH TAF7L ARHGAP15 CYP26A1 MRPL23 TC2N TDRD9 DCAF4 CDK18 MICAL1 C15orf61 PLEKHM1 RWDD3 RIMBP3C TMEM116 ENDOV RPL26L1 PDP2 ALS2CL NDUFS5 TNFAIP2 CA2 PCARE ARSG SLC16A4 MLXIPL MST1 IMP4 TBC1D12 CKAP4 RPS29 ZGRF1 HEATR4 DPH7 STARD4 POLR2J RENBP CRYBG1 PTGES3L CENPT ARID3B SLC26A8 FGF7 LIAT1 SDR16C5 REX1BD DCN MSTO1 MGMT LRIT3 CTBS IFI44 SHISA5 PUS7L SPATA7 MLST8 IQGAP2 DNALI1 SRGAP2 SUSD1 CMYA5 GLB1L3 RBBP8 ARF3 FAM221A TEKT3 PISD CA13 STING1 SLFN11 SERPING1 NARF DYNLT5 ENGASE NOXA1 SLIRP SIGMAR1 AQP7 SYCE1 ZIC1 GCA PLA2G4A SLC10A7 ADAM20 RSPO3 ITPRID2 PDLIM5 STYXL1 ASPDH COL11A2 HSD17B7 ZMAT4 ACADVL CREG1 TRIM73 OCLN MIX23 LPXN FAM193B CYTH2 NUDT22 ALDH1L2 BET1L CUBN LAPTM5 ZFP62 MRPS18C IL16 PIGL GLYCTK ZNF593 CMTM8 BEST4 AP4M1 TBCK TTC9B COQ5 PCDHB12 TSPAN17 PCSK7 SNAI2 RBM47 SLC12A1 UAP1L1 MSH4 PENK NKAPL H3C14 WFDC2 STAG3 LYN DNAH6 ZFAND2B FBLN1 TMEM91 SHC4 CDCA7 PNKP DNAI4 SLC17A8 KPNA2 BDH1 EPB41L5 ACAD10 KLHL35 ZNF319 EGF COX7A2L MMP17 EDNRA SH3BP2 GNRHR TMEM120B FLT3 MYL5 TPM2 TACC3 PIWIL4 CEP43 SMIM17 TRMT9B METTL26 CCDC62 CZIB CSPG4 CLUL1 ADPGK IGFLR1 FSTL3 IL13RA2 KIAA0040 HLA-DMA SLX4IP DLL4 TIGD7 SPATA17 FGF17 GPAT2 QPCTL CDCA7L ENTR1 FTCDNL1 ERV3-1 ESR2

Column: pnas.2011884117.sd12.xlsx-upregulated_DE_genes-GABA_RNA_Ch-up-DE_genes
Genes (309): PGM5 SERF2 BRF1 TGFBI MKRN2OS LAYN NCBP2 USP27X SIRPG IGFBPL1 KCNN3 FLT1 CLIP3 H1-0 RCAN1 DGUOK ANP32E B4GALT5 FRA10AC1 IER5 MORC2 HS3ST4 TMEM74B SOX2 COA8 CCDC80 PPP1R1A LMO4 VPS26A ST6GALNAC3 MAP1B RNF135 IK PIK3R3 NOG MT-ND1 ZFP3 TAF13 COPS7A GHITM ITGAX CHMP4B CCDC110 IFIT1 GOLGA7B RIBC2 CLTRN NAALADL1 UBE2I SEM1 NPTX1 ARHGAP35 MCHR2 PNMA8A SH2B2 ZNF30 PAPPA2 ONECUT1 PLEKHA2 EIF4A3 RCAN2 RAB3C CCDC32 MARCO ACRBP TEX13A CLEC2D ATP6V1C2 PPP1R13L FLNC CCDC150 CILP PAFAH1B2 SKAP2 KBTBD11 CEP19 RAB21 RNF168 PGRMC2 LRP2 BMERB1 NAP1L3 TSPYL4 CCDC81 MEIG1 BAALC CAMK1G BDH2 TRIM58 ARTN CTSH C2orf80 DBP PINX1 RPL39L TESPA1 TPBG TRIM54 TCEAL8 THAP10 KIF15 TGM3 NUDT4 PTK7 SRFBP1 NEUROD2 ZCCHC12 PDHA1 ZCWPW2 HYOU1 COG3 CLCN1 ZSWIM9 LOXL2 FBXW12 NDUFAF5 PPL LRRK1 LRIG2 DNAH8 PDE6B SYT17 KANK1 MAF1 MERTK ZNF703 TSPAN4 PTN PTMS TMX4 DCHS2 SERPINF1 YARS1 CD300A PHGDH C2CD4C MEGF6 C21orf58 GFRA1 SLC38A11 SMIM10L2A BRD9 VPS25 ENOSF1 LRRIQ1 PLXND1 KIF7 CALN1 DCT CREG2 CCDC6 DCTN6 DIRAS2 SPAG7 CST3 NIBAN1 GANC QPCT CPQ EMX1 RNF32 OCM2 DNAJC15 SLC6A13 NEFM EIF1AX PLAC8L1 RAB6B SCART1 PCNX4 EYS FAM181B NR4A2 CYCS CPLANE2 NUCKS1 YBX3 SPAG17 MRPS27 SEPTIN3 SEPTIN10 COL18A1 ZCWPW1 DRAXIN PURA CALM2 KIF20B ADPRHL1 CATSPERT TONSL PNPLA3 AIFM3 CD96 C6orf141 SPMIP4 GSPT1 DNAH17 AP1S2 C1orf115 NDUFB9 MPO SIRPB1 ARL1 DTX2 RAB40A MAPK8IP2 GLDN RASSF2 CCNDBP1 DZIP1L NDUFB5 EDIL3 OAS1 ROR1 NLRP14 MYBPC1 HMCES RASD1 SYT2 OTULINL TESC NREP GPSM2 CRYZ PARP15 H2BC5 VEPH1 CPLX1 SYCP2L LCN2 ZNF423 LDHA OXCT1 MT-CO1 POTEE IGFBP5 MYOM2 ECHDC2 KCNA4 PTGDR HSF2BP RAB10 GSTO1 MAP3K19 TAMALIN MYO18B ADAMTS7 MYO3A CECR2 C2orf92 ZNF488 RTL8C ARHGAP19 DACH1 PPP1R3G ARLN PTPRH TRIM52 NR5A1 EIF3CL RAB32 PKNOX1 IL34 RAB1A TTLL6 PTMA GALR1 SPRY3 MAOB UPK3B PEA15 SERP2 PYGL WDR86 BASP1 NRG1 MMS22L ZCCHC3 ASAH2B CDH22 FTO GPR63 LYSMD2 BTBD1 SMTNL2 MYL12B RHOU C1orf216 NOMO3 OR2M4 LRFN5 HES1 CBLN2 RPUSD3 SOX4 SNAP25 LRTM3 FCGBP PCMT1 HSPB8 GNG2 PLA2G4B HTR1A XKR9 CLSPN PPM1H COMMD8 TSN VAPB

Column: pnas.2011884117.sd12.xlsx-upregulated_DE_genes-GABA_RNA_Rh-up-DE_genes
Genes (886): PPIL6 FKBP10 FIGNL2 TNIP3 TRMT61B STKLD1 GLRX2 LEMD1 TTC23L TTC6 TEP1 ITGA2 EDARADD TRIM63 FOXM1 FRMD4A CKAP2L AFG2A DNAH9 NFE2L3 RASL11A EDA2R PLVAP CAPN14 CCN5 ZNF420 PRTG PARP4 SLC12A3 IL4I1 REELD1 IMPACT IFT88 ZNF14 ADGRF4 BST1 SPDL1 SLC25A43 KLHDC4 MCM2 LACC1 AFAP1L1 ADAMTSL1 ADGRF3 METTL25B CA4 ITGA11 CFAP20DC CBX3 MAPK13 MIMS1 CTNS ACSBG1 EYA1 MBTD1 UBAC1 HELLS COL11A1 ITFG2 ZNF454 KLHL14 ANP32B OPHN1 COL9A1 MKS1 OXCT2 CNGB3 SP7 EFNA1 PREX2 GOLGA6A PEX3 TMEM82 MAP2K6 SYNDIG1L ZNF227 IGLL1 TNC DCLK3 NIM1K OVOL1 LIN28B MANEA DYDC2 CYP1B1 IL10RA ZNF556 CDC25A MIS18A RACGAP1 OSTC RAMP1 ADAMTS3 GPBAR1 FYCO1 RWDD2A RRP1B MAOA COX18 CCDC127 DCDC2B RPA3 HFE GPR37L1 PPP1R14C GAS1 WRN ORC5 SMTN IL13RA1 SLC26A5 DNAAF4 CCDC83 P4HA3 COP1 MEGF11 MYLK ST7L ZNF680 ZNF350 DSG2 THTPA CATIP CYYR1 PPFIBP2 CHAC2 IARS1 KCNIP3 MYBPC3 RECQL DDR2 SURF1 ODAD3 ZNF57 RCC1 SRD5A2 SMYD3 PALD1 SP100 POLR3G MXRA8 CTNNAL1 CFAP43 RGMA TMEM202 MTMR10 CYBA CCDC77 RBMS1 HECTD2 GGH TERF1 BRDT ZNF619 POP5 CDH20 ABHD12B MRPL39 WDSUB1 ADAM9 SYCP3 ZNF107 B3GNT2 PRDM6 VANGL1 FILIP1 CNKSR3 CAVIN1 F10 TLR4 SLC1A3 DSC3 GJA1 C16orf96 ERLEC1 MAT1A SHROOM1 L3MBTL4 EME1 CCNE2 CNGA3 EPB41L4A PTPRB AAGAB LAPTM4A CORIN PREX1 MPZL1 CCNH DNAJC22 GSTM5 PGCKA1 COL5A2 UBA7 TNFAIP3 PXDC1 MMAA ANKZF1 USP44 MYO7B ADGRV1 AGBL2 NBPF4 CEP162 FAT4 SCTR MYPN GGCX CHRNA7 ZNF852 TNFAIP6 SERPINB13 KDR PASK LCA5L RAD21L1 TTC16 BCKDHB CAV2 LPAR6 CEMIP2 GPR137 HSD17B8 TNN TPTE2 BMP3 ZNF804B MIPEP SLC35D3 ANGEL2 SYPL2 ARC AIRE PAOX SYDE1 XRCC4 KIAA0930 DYDC1 RIOK2 LYPD6B DGKB PATL2 CARD8 DCAF8 AGA PEX12 PLEKHD1 IL12RB2 TIMM22 TMTC2 SMIM30 STK38 SPAG6 OPLAH TEX15 DCUN1D3 TMEM235 LVRN RBM45 FILIP1L PLCD4 LY6G5C VSIG10L GALNT12 AGRN LTBP1 ALDH6A1 GNLY SDR42E1 RBM44 C19orf44 TSPAN11 KCNJ10 MICALL2 ACTN2 POFUT1 SIPA1 FES TMEM143 ELOVL2 OPRM1 SWT1 SIMC1 THYN1 FMNL3 SRPK3 TMCO6 APLF CXorf58 CINP CENPK CLGN ZNF669 CDK15 ANKRD31 GPC4 LAMA1 ANGPTL6 NXT2 PLXNB1 GIMAP4 CR1 SLC24A3 CCT6B JAML NAALADL2 SRRM5 MYO19 STAMBPL1 ZFHX4 REEP3 ZFAND4 GFER SPPL2A TADA1 PLEKHH2 ZNF200 NCKAP5 PGAP1 LBR USP15 PDYN ACSF2 POLR1E COL24A1 GALNT6 CDH17 C3orf52 FRRS1 NPAS4 TRIP10 NTHL1 FADS1 PECR HK3 PSAT1 KPTN GRP SERPINB8 PRSS41 ZNF354C ZNF442 TOPBP1 TRIM38 SLC19A2 NHSL1 FAM53A TRAFD1 KLHL33 CERCAM ABCA8 NCR1 SLC12A4 SPMIP7 SNX11 TMPRSS7 STK3 FRG1 EFS TCP11 RBM24 MPZL3 SURF2 WDR62 CFAP157 TNK1 CCDC157 NUBPL HECTD3 FAAP24 S100A14 FABP7 GKAP1 ARSD DSC2 XRCC3 TBC1D1 ANXA2 PDLIM1 NEDD4 SLC26A7 GPR26 SRSF6 FBXL13 ITPRIPL1 EXT2 RASGEF1B CD58 PNPLA4 FGD2 TSACC CARNS1 CIMIP5 FANCA PIGP KATNAL1 AGBL1 AK8 CEP57L1 CPS1 PRKD3 OGG1 SIDT2 RTTN CRB1 CEP112 NUDT13 MOB3C SIGLEC1 ST18 CCND1 ITGB4 CNTNAP4 COQ10B PRSS22 COL6A2 ANXA5 NFATC2 RPLP2 PTPN6 MYH7 ALG11 DNAI7 PIWIL1 TSGA10 ASRGL1 ERICH2 TRPM6 SIRT4 SLC25A35 PLEK TTF1 CNOT10 KLHL5 GPAM STYK1 METTL16 CPSF1 CC2D2B CRIP3 TMTC4 TRAF5 CCDC190 PDZD7 HEG1 INPP5A TBL1Y TEKTIP1 MCCC1 FGF2 CCL25 BBOF1 GBGT1 PIGX IL20RA SLC43A1 MFGE8 GUCY2D ATP11C IFNA6 MST1R SLC7A6 METTL4 LAMB4 ACOT11 IGDCC4 RBP3 LAMA3 GEM APBB1IP ABCG2 RTKN2 LASP1NB FANCM ADAMTSL3 S1PR1 FRMPD2 DQX1 PPP1R35 TRIM21 ANKRD23 POLH CDKN1A RMND1 EXPH5 CPSF3 VIM MOSPD1 NEDD1 FCRL3 ZNF440 PIGB SSPN NKD2 VWDE ZUP1 NPIPB2 CFI MPP3 LIAS PLGRKT CASR SLC9B2 SNRNP48 IFI27 CDK2 ANKMY2 KL VWC2 DSC1 THBS1 PHKA1 GAB3 IL6R ZNF239 PLXDC1 FAIM VANGL2 F2RL1 DACT1 PLXNB3 FOXJ2 BTN3A3 TRAF4 EXOSC5 NDUFA1 EFEMP1 NFKBIZ LRRIQ3 TTYH2 ADAMTS6 ZSCAN23 KCNMB2 SCUBE1 ARAP3 SENP2 CYP17A1 GREB1L REST ZNF225 TTC27 SLC37A2 ZNF81 PDE3A ESPL1 BEND4 CAPN12 SH3RF2 ACTN1 C15orf40 WWC3 FAM9B TMEM135 SLC9B1 ADAM8 POU3F3 LITAF ATP8B3 UQCC5 LARS2 RNF213 PDSS1 SCUBE2 CD163 SETDB2 LRCH1 CABP5 PLK1 FTSJ3 SLC5A10 SFT2D1 DCBLD1 SNTG2 TEC ZNF691 TTLL4 ERO1B LRIG3 RFXANK TXK ARAP2 PLCB2 MEST PUS10 UFD1 MSN EMILIN1 IFITM10 MTFR2 ZSWIM5 CARD10 KLK1 CHD7 ARL9 NECTIN4 SLC26A6 RGR MMD2 TMEM87A TANGO6 LMAN1 HDX UQCC3 SEC61A2 ANXA3 NELL1 N4BP2 HAAO MRC1 ATG9B TRDN LOXL3 TTN POLR1B NCAPH WIPF1 ADAMTSL4 C6 CSDC2 PHKB FBXO17 CBY1 HSD17B6 CERKL ITGA6 FOXP3 CD109 FAM221B ZNF219 ULBP3 CHCHD4 ALKAL2 DNAAF8 FMOD SPATS1 TENT5A SLC12A6 LAMA4 SPINK5 ARHGAP28 FUOM NEK8 DUSP18 SULF2 CTSK BTG4 NETO2 CCDC122 DAAM2 FKBP7 PPEF1 TUBD1 MED27 FUCA1 MTIF2 SWAP70 FBXW8 ASPM LRRC69 ABCC4 PGM2 CARD6 GREM1 PRSS16 SLC25A40 NUDT8 CREB3L3 ZNF790 NDUFA12 SLC2A12 LRBA AIM2 ITGAE TMEM106C IHO1 APRT MTMR8 ZNF222 ENDOU KLHDC8B HMGA2 KLHL1 SCLT1 WDR54 ARSL C12orf56 SFRP1 ABCD2 TNIP2 RETSAT TERB1 CCDC141 ISLR2 PDE10A SETSIP LTBR ZNF300 BORCS7 ABCC3 MTPAP ZSCAN9 PADI2 DHX35 EFEMP2 CCDC88C CCBE1 SPATA19 GINS1 CFAP68 CARD14 CYBRD1 KCNJ1 TBC1D23 SNX29 SMO IQGAP1 KIF14 ACTR5 MIXL1 MRPL1 RSPH10B ZNF45 TGFBR1 FAM151B PMP2 SLC25A30 MPV17L2 HPS5 ALOXE3 COL4A4 PAEP GALNT15 HJURP CD163L1 MRPL15 FER1L5 SPATA1 GOLGA6C SNX9 SUGCT TBCEL BRINP3 EEF1AKMT1 STK10 WDR93 SMC5 MTARC2 PIGA ALG8 ADA ESR1 PLAU FAM227B C5orf34 EBI3 CCDC60 RBM41 ZNF354B CFAP418 CHD1L SERAC1 NR1I3 WTIP AKR1E2 CATSPER2 FANCC C17orf58 BOC HEPHL1 SHISA3 DHODH DUT PDZRN4 CBX2 TTLL3 PTCD2 TMC6 SLC2A10 KIF23 IQCC HEPH POGLUT1 RASGRP3 MRPL48 PACSIN3 NANP CTSS UACA RRAS2 EPHA8 VAT1 PHKG2 MAP3K6 TMEM186 TP53INP1 MXRA5 ZNF536 PLAG1 PRKX NEK9 TSSK4 TRHR REDIC1 MCEE HAS3 PPP2R1B C12orf42 RSL1D1 TCAIM CACNA1F PCDH12 NOP16 TEDC1 ADCY10 SLC35D1 NIPAL4 BTBD16 CYP2J2 TTC21A ZNF429 CENPM CASP8 CHUK ERI1 CFAP210 VIT ZNF311 PLXNC1 DENND1C RAD9A RGS22 GPNMB CAPN11 RCOR1 SRR IRAK3 MAPKAPK3 DDO ZNF627 TMEM176A NT5DC2 PTPN14 PLEKHF2 PRSS55 SEC14L5 WNT7B NOPCHAP1 ZBED8 GTF2B ABCB4 GRTP1 MEIOB KDM3A ALPK3 GXYLT1 ECT2 FEM1C RBL1 ZNF7 ZNF19 COQ4 LGALS4 STC1 HEATR3 TEK ABCA4 MGAM PM20D1 WFIKKN1 WDR36 SRPK1 KLF3 TIMM10 CTNNA3 CACNG6 METAP1D AXL AEBP1 SGK1 CCDC178 WRAP53 LCA5 RBKS VWA3B STAB2 WNT9A

Column: pnas.2011884117.sd12.xlsx-upregulated_DE_genes-Glu_and_GABA_Hu-up-DE_genes
Genes (250): AP4M1 BEST4 STARD4 ZNF518B CYP2C8 LMOD3 DLL4 RSKR DNAH6 ULK3 ZIC1 LRIT3 CD200R1 ZNF726 TTC9B CEP43 PYROXD1 NDUFS5 FAM110C ASNS SHC4 TBCK IQCN AQP7 PCDHB12 APEX1 KDM5D ZNF768 TBC1D12 RBBP8 IGSF10 ZGRF1 RBM48 CCDC170 RPS29 FBLN1 PHYKPL CENPT ZFP62 SPTSSB NARF SCNN1D GSDMB ODF2L ADAM20 SLIRP RRP7A MSTO1 MST1 ZNF547 ALS2CL TAF7L SHC1 DNAI4 KPNA2 MICAL1 CCDC78 PIGL GPR61 CC2D1A PISD ANKRD49 ENTR1 TRIM69 ADAM12 SULT1A2 SYNPO2 RHPN1 PRC1 ETFDH CAT AHI1 SPATA17 EDNRA CZIB RNF181 ASPDH MRPS18C PCDH11X TMEM138 GNRHR UGGT2 HYDIN TDRD9 DRC2 BOLA2B ATF7IP2 SGCZ CERS5 GLYCTK ERI2 GARIN1A GRAMD2B MRAP2 WDR6 CLUL1 PCDHA4 PDCD7 LYSMD4 METTL17 SERPING1 NFYB CCDC62 GGT1 ZNF273 ZNF276 MOK CCDC171 URB1 STYXL1 HES4 RTEL1 TOGARAM2 PRR5 DIRAS3 SDR39U1 MTMR11 ITPRID2 ZNF530 REX1BD TSPAN17 SDR16C5 TRIM16 BRD1 NPM2 KNTC1 CAPN2 CSAD ITK CA13 IGFLR1 METTL26 SULT1A1 TRPC6 ZMAT4 ENDOV RAD52 ARL17A TBX15 ARSG SLC10A7 ASTE1 PIWIL4 SHISA7 CENPW TPD52L2 PTGES3L MRPS25 ACAD11 ERV3-1 NAT14 LPXN OCLN HLA-DMA CA2 PHC1 SLC16A4 ANKRD7 COA6 ACAD10 ENPP3 ACD PCDHA6 HEATR4 NOXA1 RBM47 NKAPL ITGA1 SLX4IP ZNF319 GLB1L3 ACADVL FBXO44 TUBE1 ESR2 CD24 TEKT3 STK31 ARID3B PLG ARF3 MORN1 TNXB MSH4 PCSK7 MYL5 RIC3 MTERF4 FGF17 SLC27A3 POLR2J TRIM73 EPB41L5 ZBBX PFDN5 SPATA7 PLEKHM1 DELE1 TRMT9B TMEM175 TMEM232 NRBP2 MNMIP1 IFT27 PDP2 EFHC1 POLE CCDC24 JRK BRME1 LRP2BP GOLGA8Q SLC12A8 DPM2 CDC42SE1 FAM193B CTBS ALDH1L2 C15orf61 AKR1C2 ACCS CLDN4 SLC12A1 MRI1 CSPG4 CREG1 MRPL23 UAP1L1 CIRBP AP1S3 SYCE1 COL6A1 AHR KLHL35 RNASEH2C ZSCAN16 PTPN18 NLRP3 SPESP1 FSTL3 KIAA0040 COX7A2L PAQR7 TBX3 TC2N DYNLT5 BET1L PCDH7 TMEM116 UPP2

Column: pnas.2011884117.sd12.xlsx-upregulated_DE_genes-Glu_and_GABA_Ch-up-DE_genes
Genes (174): NUDT4 PARP15 LMO4 SERP2 SKAP2 SCART1 C2orf92 SYCP2L CD96 CATSPERT NAP1L3 CLCN1 SLC6A13 YARS1 LRIG2 OAS1 SERF2 RAB32 IER5 SIRPB1 MT-ND1 TCEAL8 KBTBD11 TEX13A NDUFAF5 NCBP2 CLEC2D MYL12B SNAP25 ANP32E CCDC32 EMX1 EIF4A3 NAALADL1 PINX1 C1orf216 CALN1 DTX2 MRPS27 SPAG17 DZIP1L SH2B2 EIF1AX C1orf115 ARHGAP35 RAB21 TSN ASAH2B NEFM LRFN5 TRIM52 RNF168 SYT2 B4GALT5 HSF2BP LDHA HYOU1 CAMK1G DNAJC15 GLDN PIK3R3 PNMA8A PKNOX1 GSPT1 MAP1B SPMIP4 BDH2 ACRBP COG3 BMERB1 PYGL MAOB CALM2 RCAN2 EIF3CL CCDC6 FAM181B TAF13 MKRN2OS IFIT1 DGUOK OTULINL NOG NUCKS1 RCAN1 TMX4 UPK3B FTO NREP CCDC110 DBP FLNC FCGBP PEA15 PCMT1 NDUFB5 VPS25 DRAXIN BRD9 CILP USP27X NR5A1 LCN2 HMCES VPS26A CHMP4B VAPB KANK1 SPAG7 CECR2 PTMS ATP6V1C2 COPS7A CCDC81 ST6GALNAC3 XKR9 RAB3C NIBAN1 SOX2 THAP10 CLIP3 IK ZSWIM9 RAB10 NDUFB9 ENOSF1 RTL8C GOLGA7B GANC PGM5 CPLANE2 CRYZ RIBC2 MEIG1 ZCCHC12 RAB6B KCNA4 SYT17 NOMO3 CCDC150 PDHA1 PURA MEGF6 EDIL3 SPRY3 RAB1A GHITM DCT UBE2I ARL1 ARLN H1-0 MAPK8IP2 BASP1 SMIM10L2A GNG2 LYSMD2 OCM2 PPL SEM1 TSPYL4 MT-CO1 BRF1 PTMA CD300A PTGDR RAB40A PPP1R1A ARHGAP19 TSPAN4 GSTO1 PAFAH1B2 CYCS TGM3

Column: pnas.2011884117.sd12.xlsx-upregulated_DE_genes-Glu_and_GABA_Rh-up-DE_genes
Genes (457): TMEM135 KLHL1 NFE2L3 LITAF CFAP157 HJURP MMD2 CDC25A MYPN PGAP1 CCNH CAPN11 FADS1 WDR62 ADGRF3 UACA TTLL4 ZUP1 CKAP2L BRDT MTMR8 SERAC1 TUBD1 ERI1 FAIM ADAM9 PRSS55 ZNF107 KDM3A CFAP20DC MRPL39 FAM227B AFAP1L1 LACC1 PAOX ARAP3 RMND1 MTFR2 LRRIQ3 SYCP3 SLC19A2 CDKN1A RPLP2 C19orf44 SRRM5 CPSF1 VAT1 CENPK C16orf96 WRAP53 MYLK KDR SRPK1 EBI3 IL10RA METTL25B ANXA3 PRSS41 SPMIP7 MYO19 ADAM8 TRPM6 CYP2J2 MAT1A CCDC141 RBM44 PDYN RBL1 PDZD7 CTSK SLC2A10 GLRX2 HSD17B6 SRD5A2 CACNA1F RGS22 LIN28B SPATA1 TNK1 TNC IGLL1 MOB3C EFEMP2 GAB3 CCNE2 CAPN14 ARSL MICALL2 ZNF45 MCEE TMEM202 CNOT10 CARD8 PLAG1 SNRNP48 ZNF429 CFAP68 DCUN1D3 HDX GINS1 JAML CHCHD4 ARSD ZNF619 NPIPB2 FMOD ITPRIPL1 SLC5A10 WDR54 GUCY2D LARS2 STK3 PIGX LRCH1 CNGA3 SPDL1 MMAA NUDT13 ANKRD23 IHO1 CABP5 MPP3 TTLL3 TTC27 HPS5 IRAK3 GIMAP4 WDSUB1 EFNA1 INPP5A ALPK3 TMEM143 FBXL13 TMPRSS7 DAAM2 IL4I1 ZNF7 DSC3 FIGNL2 TRHR ADGRV1 GALNT12 FOXM1 OVOL1 ACTN1 TERF1 GPBAR1 DYDC1 RCOR1 BBOF1 TIMM10 CFAP43 C5orf34 PTPRB HAS3 ATP8B3 PLK1 NEK8 ATG9B CHUK STAB2 SNTG2 GGH SLC43A1 MTPAP CENPM NUDT8 REDIC1 IGDCC4 COX18 TEDC1 BEND4 RAMP1 SENP2 SP100 GFER NIPAL4 CDK2 HEPH SLC25A30 LRRC69 AGBL2 LTBR CCT6B SLC9B1 MAPK13 SURF2 SLC1A3 PHKB MPZL1 ZNF420 SRPK3 CREB3L3 AIM2 WDR93 GPR137 APRT TCAIM SWAP70 RBKS MANEA SHISA3 CCL25 NR1I3 DHODH CBY1 TMEM106C PAEP MYBPC3 CCDC83 TBCEL SLC9B2 PIGP COQ4 CFAP418 ZBED8 SERPINB13 PIWIL1 CDK15 HECTD3 ACTR5 HSD17B8 ZNF300 EFEMP1 CAPN12 PECR CPSF3 NETO2 LIAS ADAMTSL4 NFKBIZ MBTD1 PIGA LOXL3 ZNF354B F10 ZNF790 NANP TP53INP1 TERB1 POP5 MTIF2 KLF3 PTPN6 CLGN IFITM10 STYK1 PNPLA4 MCM2 GSTM5 SPAG6 TBL1Y SLC25A35 COL6A2 CEP162 BST1 RFXANK PLEK SRR ANGEL2 FOXP3 SMC5 ZFAND4 AK8 RACGAP1 RSPH10B SULF2 TMEM186 BTG4 NCAPH MAPKAPK3 PDSS1 C15orf40 FYCO1 CFI VWA3B EME1 IFNA6 TOPBP1 ZNF691 DCDC2B PPIL6 TMEM82 CCDC60 AGBL1 SLC26A6 RAD9A GOLGA6C CCDC77 MRPL1 MOSPD1 PRSS22 CYBA CCDC127 BTN3A3 FAM221B BORCS7 TRIM21 RCC1 DCAF8 SIMC1 CERCAM AFG2A SPATA19 FKBP7 NDUFA12 SPINK5 SDR42E1 KIF23 ABCA8 POLR1E ADAMTSL3 FCRL3 STKLD1 GBGT1 ANKRD31 TGFBR1 PLXNB3 WNT9A OSTC LAMA1 SYPL2 WWC3 ITGA6 ALG8 MIMS1 NKD2 TRMT61B P4HA3 SLC37A2 TTC16 FER1L5 ENDOU NUBPL DNAI7 PSAT1 AEBP1 TANGO6 FUCA1 TMCO6 APBB1IP PLGRKT STK10 ZNF804B EEF1AKMT1 SLC12A3 HEPHL1 KPTN SIPA1 C12orf42 METTL16 GKAP1 SIDT2 CTSS HMGA2 CEP57L1 PLCD4 ZNF311 ZNF442 MKS1 OPLAH TMTC4 GOLGA6A EMILIN1 PPEF1 ZNF225 ANKZF1 PTCD2 WRN PRTG TSGA10 VIM LPAR6 SNX11 MST1R ADA FANCC FUOM GXYLT1 MGAM ST7L CCND1 TMEM87A TPTE2 FANCM NBPF4 TRDN ITGAE CFAP210 TRIM63 SRSF6 IFT88 MPV17L2 DHX35 MXRA5 CHAC2 ZNF852 FAM53A MAP3K6 RPA3 CARD6 CCDC122 MIXL1 CC2D2B RGR KLK1 ZNF454 ORC5 OGG1 PARP4 TTC23L UBA7 ARL9 GRP CRIP3 FRG1 ZNF669 PHKA1 CATIP ZNF19 ANGPTL6 CSDC2 ODAD3 ABCG2 CCDC157 WFIKKN1 ADCY10 RASL11A ASRGL1 CCDC178 TCP11 DDR2 AIRE SLC26A5 DUSP18 UQCC3 TENT5A LCA5L LY6G5C FGD2 SIGLEC1 MIPEP NECTIN4 VANGL2 DQX1 PMP2 PLVAP SURF1 SLC26A7 ITFG2 DENND1C SWT1 DSG2 ZNF239 GRTP1 TEP1 CTNNAL1

Column: pnas.2011884117.sd12.xlsx-downregulated_DE_genes-Glu_RNA_Hu-down-DE_genes
Genes (221): PTEN TXN2 TNN NACA2 TRAPPC4 KIF7 LGALS3 CISD1 CD244 MAS1 PRIMPOL MPC2 HAAO XBP1 OPALIN MYT1 TRMT10B HNRNPA0 HNMT CRACR2A HEG1 ATXN7L3B BPIFC FZD7 FGF10 CA12 PREX1 GREB1L SMAD9 LAMB3 MT2A GPC4 CDK5 NOS1 ZNF566 PLEKHM3 ATF2 GMPR ADGRD1 S100A1 EEF1AKMT1 RCVRN SYN2 GCSAML NET1 UBE2Q2 DGKG KLC2 CD163 CAMK2N2 SETD7 MAPRE2 CCSAP SCUBE2 CCL4L2 EIF4A3 PBLD GPANK1 DCDC1 RHOF ANXA5 ECM1 RNF144B TRPM8 MVB12B IGFL1 MCUB SLFNL1 CHP1 TDRD12 HELLS DRC7 SYDE2 DNAI3 MEGF8 HS6ST3 SIRPG MND1 TAFA1 CBX2 YAF2 VWA3B ZNF703 COL14A1 BCL2L11 IFI6 ZCCHC17 SPARC ENPP2 NOVA2 RHOB SLITRK5 UBQLN2 SOSTDC1 CCDC181 MAP3K19 SAMSN1 TCIRG1 BMP4 F13A1 PLCG2 TRIM63 HK3 SRL BHLHE22 MXRA5 DHX58 WNK4 UBE2L3 CASP6 FSAF1 DRC1 JAG1 DCTN6 ELOVL2 FBLL1 PDZK1 COX6A1 VRK2 PER1 DUSP16 TEF MMP21 B3GALT5 SMIM13 HTR1A CLIP1 PLCXD2 FAM81A MYCBPAP FAM170A NEK5 GLT1D1 RGS22 NDUFA1 GDPD1 TONSL ADGRG2 C1QL2 ZC3H6 AEBP1 TSPYL5 HPN ANKEF1 GOLGA8A IL13RA1 BDH2 CEP19 MYO3A ZNF114 AKAP5 SWI5 RNF130 KCNN3 OAS3 GET1 SNN KIF2C SRR P4HA3 LPAR6 SMIM30 IGFBPL1 DAAM2 PLIN1 DACT2 NHSL3 OPLAH MLLT11 MAPKAPK2 ST18 USP13 KLHL40 RPS4Y2 PLA2G4B SCUBE1 NRG4 RNF38 POU3F2 RSPH10B2 ZDHHC1 C18orf54 RPL35A PBX1 IRAK2 UBE2V2 PNPLA3 SERPINB1 PARP4 NDUFB2 IRAK3 ADSS1 PTMA ZNF16 WDR3 FGF1 ALPK3 RAB11FIP2 ABCC3 GTF2A2 ZWINT LIPG HMCN2 ZNF624 PDRG1 FGF2 MOCS2 MAP2K6 DCAF12L2 FAM43A HLA-E ANP32A MT-CYB RASL11A POU3F3 NDUFB11 CPLANE2 SENP3 REELD1 BTF3L4 TACR3

Column: pnas.2011884117.sd12.xlsx-downregulated_DE_genes-Glu_RNA_Ch-down-DE_genes
Genes (485): XYLB TMPRSS7 LRRC43 WNT9A VSIG1 PGBD1 SRSF7 NAALAD2 RHOXF1 RNF213 PLAAT1 HEMK1 CFAP74 MRC2 SLC39A4 TTC6 EPHA3 FAM156A PLEKHA5 C5orf34 ZNRD2 FYB2 CHML SPESP1 CCPG1 ATP6V1G1 FANCG ZFP37 DNAH2 PPIL3 ST6GAL1 PGPEP1 TM2D1 C3orf52 ALOX15 ZNF233 INTS6L KIF23 SLC5A8 SCPEP1 CA13 TMEM67 STK10 MYOT SLC16A4 ILDR2 MSANTD2 QTGAL COL11A1 PKDCC DEPDC1B ERP27 ZNF530 ODF2L NBPF4 GEN1 ARL17A ZNF596 ZNF586 PLK3 ARL10 METTL4 NANOG TTC31 ZNF395 ZNF124 CFAP92 ANKRD31 HACD4 CD276 ABHD14B RBM19 FGF7 AASDH ZNF502 POLR3G CENPK LAMA4 CRABP2 EVA1C GABRA6 GPR3 MRPS5 WDR93 GALNT12 EXO5 MASP1 PJVK LRRC28 CFAP57 PDE8A ZNF774 TRAF5 COQ2 SLC22A13 PHF11 TNXB C2orf76 ZNF836 PHOSPHO2 ROS1 SYT6 RBM45 TNC SFXN4 PLEKHG1 DTD2 REP15 ABCD2 SLC46A3 PTGS1 GREM1 ZSCAN26 MTHFD2L TBX15 THUMPD2 ARSJ MTERF4 NPY1R SIVA1 CAPN14 ANKRD30B TPP1 RABL2B C1QTNF2 B3GALT4 VPS13B MED28 RIOX2 SMPDL3A LRP2BP PPT2 DSN1 GNB3 IL12RB2 UVSSA HCRTR1 NME3 COL24A1 VAX1 GSTM3 COCH SLC5A1 FAAH2 ZNF235 DPH6 LTO1 ZNF232 ZNF669 PAXX MOV10L1 ZNF224 ANAPC10 RELL2 TYW5 VIP ZNF846 TMEM243 EYA1 FAM111A NGDN HENMT1 STAMBP WNT7B TIGD7 KCNMB2 RPP40 ZFP69 PHLDB1 ZNF83 PLCB3 GK TRIM72 CHRNA10 EFHB ZNF559 ADAM32 ST8SIA2 CTU1 EPM2A CDKAL1 HAGHL LY6G5C PLA2G4A PALD1 MFSD8 FNBP1L CD58 STK38 DDX59 AHNAK2 ATG10 ZNF518A TAC3 RTTN CMTM8 PHTF1 AGBL1 LAMA2 EXOSC8 NEK10 SPEF1 MSS51 ADAMTSL4 SLFN5 ENDOU RPS6KL1 CRYBG3 CDH23 CLGN B3GNT4 UTY BMP2K DSG3 CHI3L1 ADGRF3 ZNF18 SPATA33 SGK2 DRC8 NME9 LY75 YDJC CD247 LLGL2 ZDHHC23 ANKHD1 CDC20 MAPK15 ZNF607 TNS1 ERI2 ITK PBX4 TLR10 ZNF800 RXFP1 NMRK1 CACNA1S SNAP23 NUDT5 L3MBTL1 ZNF160 FANCC PRSS12 GCK SLC7A6 ZFP30 GNA14 ZNF200 NLRP2 SHC4 S1PR1 SPON2 TREML2 TATDN3 IFT81 FAM151B RSRP1 AFAP1L1 STRADA MTRF1 CLCA2 TC2N CFLAR LRGUK USP40 KIAA0040 BBOF1 CCDC88B PPFIBP2 PAK6 CYB5D1 CYP20A1 POMK PHF7 ADAMTS16 SNX31 PGM2 GMIP SLC25A24 TRNAU1AP OXCT2 MRPS25 CPEB1 CAPS JPT2 CAVIN4 TRPM7 CEP78 CTSC PCDHA1 USP28 COL12A1 TSEN54 PLB1 DSG2 TMEM116 RUFY2 VSTM5 VEGFD CFAP46 DDA1 DPY19L3 ATP5MC3 ZNF485 DNAI7 CCDC83 GPR61 ODAD3 AKR1C1 THOC6 ASPM USP9Y FBXL13 ADRA1B RHBDL1 SLC22A14 HERC6 KLHL41 CCNB3 PTPRD SLC66A3 RPL22 BEND5 NPHP1 HTR5A HNRNPLL ERICH6 KIF6 FLI1 SETSIP MPZ RPL9 CTCFL KBTBD12 HORMAD1 HCLS1 ADAMTS12 NSUN4 RREB1 AP3S2 PLAG1 CDC14A PIGZ BLM SPA17 ITGA11 ARSD RTKN2 MVD NT5C2 CIMIP5 IL17RA CRISPLD1 TNFRSF19 EOGT KMT5A MIS18A EZH2 RSPH1 GASK1B C19orf44 HSPBAP1 SPPL2A CPAP RBM44 TYW2 LIPT1 C1D ERMAP SHISA7 INPP5B LUC7L2 HHATL MFN1 DECR2 FAM20A FHOD1 COL11A2 ETV4 CDON SEPTIN5 DUS3L EMB USE1 ALPL GCH1 ALDH1A1 ZNF181 PIK3CD CSTF2 AKR1E2 TEK VWDE PROM1 NSUN6 AVPR1A THBS3 DSC2 CMC2 SNAI2 ZNF14 FREM2 TWF2 FAM114A1 PDE10A FANCM MAP1LC3A THAP6 FUCA2 YAP1 LIN28B ABCC4 ZNF132 DBNDD2 DAB2 TM7SF2 CCDC159 ADAM8 DNAH12 PCGF3 UACA ADAM17 DUT SLC35E2B B4GALNT4 OCIAD2 ERICH1 POLQ NECAP2 ZNF782 PDLIM5 RGMA LDLR PSMG4 PAMR1 ACER2 ADGRG6 FLNA LEKR1 ZNF605 DSC3 CKMT1B MISO1 ECT2 ZWILCH MTX1 ZNF391 COX18 ADPRM EFHC2 EFCAB3 SLC19A1 CA4 WDHD1 BBS10 RPP38 GATAD1 CIMIP6 HNRNPDL ACTL6A MYO7B LATS2 CYP4X1 DIPK2B BEAN1 MREG OLFM4 CD109 GSTZ1 SETD6 LVRN CMTM1 CCDC170 KLHDC8A ZFYVE16 MED21 FAM124B REEP3 HDAC6 RWDD3 PHLDB2 MANBA SLC13A3

Column: pnas.2011884117.sd12.xlsx-downregulated_DE_genes-Glu_RNA_Rh-down-DE_genes
Genes (826): NINL BUB3 COL7A1 NFYC POMP RAB7B MAPK12 CEACAM19 GAS6 TMED9 SCRG1 S100A6 ADGRG1 PTP4A3 SARDH ZNF155 VARS2 CHGB GARIN1A FANCL DNASE1 SHD STAT4 OR2M7 APOL2 SLC5A12 MYLK4 FAM110B ASB8 POU3F4 RCL1 JAK1 GPC5 MYC FAS ARHGAP19 INSIG1 KMO C18orf21 MSTN YEATS4 ZBBX TF ZNF280A NIPSNAP3B ZMYND19 STYXL1 ZNF543 ARL4A CFL2 AHCY PDZRN3 PKD1L1 RELN SPART CNKSR1 MEOX2 ZNF780B MYBPC1 CCDC184 NDUFS5 CCDC102B CRAT POSTN CARD11 ZSWIM7 STOM TEX26 PSPH GAS2 CYP1A1 ANKLE1 ENOSF1 ST6GALNAC3 SMC1B ITGB8 PKD2L1 MKKS ACAD9 IMPG2 RAD18 IL17RC FBXO2 CKMT2 KCTD19 NDUFA5 MYH11 PRLHR TGM1 ALS2CL RFX8 TRIM35 PTGR1 CROT WIPI1 TOX2 CASTOR2 MINAR1 GOLGA8B STK36 PARP3 PYGL VEPH1 NT5C SNRNP70 REV3L RPL19 THAP8 MED22 DDX19A DNAH1 CUZD1 MRPS18C NOX4 TMIE SP140 SPAAR SCHIP1 RGN GIPC1 NCR3LG1 XRRA1 ERBB2 DNAAF1 HDDC2 NUP42 TSR3 SDF4 CHRDL1 POLR3H ATF7 CRELD2 MRPS30 PTPN22 POLR2J IGSF1 ZNF786 ZNF273 VILL CHRNA4 TRIM47 AKR7A3 TAS2R31 VPS25 UROC1 WNT3 EYS LRRC3 DACH2 KIF15 TMEM50B MSANTD4 THBS4 SERPING1 QTRT1 LRRIQ1 MIS18BP1 E2F1 MRNIP CYP2E1 ANXA7 GUSB COL2A1 GPX4 RASSF4 WDR31 YWHAH PAIP2 PDGFRB COMMD2 ADI1 IFI16 PRKCD MIPOL1 AAMDC ADGRF5 UBE2L6 OSGEP XKR9 MNMIP1 BTD PPARG SLC17A8 HUNK HLA-C CALCOCO1 CARTPT HARS1 PWWP3B COIL ZNF461 CACHD1 SPIDR KXD1 DLX6 DEPDC1 HSPB8 STPG1 ASS1 ABCB8 ZNF552 SLC27A2 KPNA2 TOX3 VPS4A TMEM80 C1orf162 ETS1 SAT1 NT5E MRPL28 RECQL4 ZNF772 STAT6 LYPD6 ATP5IF1 KLC1 PRRX1 PRKRIP1 RPL39L RPAP2 PRKD2 MYO3B STMN4 FEZ2 DCK LEPR SERP1 DNAH10 SUOX TIGD6 WNT2B TUFM NOAZFP ZNF714 RPL18 COX17 PDXK SH3BGRL FGD5 TRABD2A SLC30A10 ZNF302 COX15 PIWIL4 RABEPK PET117 NUDT2 TTC34 COL18A1 CRTAM BAALC RCCD1 SULT1A1 XKR8 TP53I13 PRCP ZNF469 CCDC175 GAMT SLC12A8 ASAP3 UBXN10 QRICH2 ART3 HSD11B1L FICD NLRP14 BUD31 NMU DIRAS3 HLA-DPB1 SAXO4 SRRM3 PDPN ADGRA3 CMSS1 DDX60L CFAP161 TTLL6 FAM185A SYCP2L MYH3 SCNN1D DNAH7 SBDS GLIS1 ZNF66 SMPD4 SHISA8 DRAXIN ANKRD7 SPATC1L IQCH SNCA PERP RNASEL GLDC LOXL2 USH2A RNF212 CCNB1IP1 COA5 C19orf12 PARD6G DLX5 DDIT4L IZUMO4 POLE4 WDR53 UPK3B WDR73 C5 BRICD5 USP44 SEC14L4 ZDHHC18 ENTPD6 SPDYE16 TMED2 SLC7A5 ADHFE1 TBCCD1 ANKRD45 SPATA20 RPS27 DRC9 PCDHGC3 PRMT8 CUBN TMEM232 PTH1R UNG POLE PTGDR IQCN GJC1 MTAP ASAH1 CALCRL CEP128 STX2 AVEN NLRP3 HMGN4 RAC1 PTPN18 HELB CPOX MPG PLAAT5 HOMER3 RPF2 TOGARAM2 PI15 BSPRY REC8 OBSCN MKNK1 CALN1 TM2D3 SYF2 C6orf47 PRRT4 CD83 EHHADH TSC22D3 GRID2IP CYB5B OTUD1 ZC3H8 VSTM4 PRDX1 SUSD1 RAB40B ARHGAP18 TGFBR3 LIMA1 GPR55 UQCRQ KLHL14 EPB41L4A BOLA2B TRIM54 ADCY7 ING5 RNASE1 STS DUSP19 RFNG FNDC5 NSL1 GRAMD2B NR2C2AP CCL28 CASQ1 MED9 DUS1L LRRFIP2 MSMO1 NIBAN2 C10orf90 PIK3CG LAMTOR4 KIF24 PARK7 RPL38 UAP1L1 INSM1 FBXO44 CBS LMCD1 MRPS27 LAMC3 GSDMB MATCAP1 ACAA1 PRKAA2 ZBTB7B FADS6 TRIM58 CCR10 BID MYO18B ARHGAP25 DLEU7 GPSM1 SMIM10L2A RNF175 CDC25B SRFBP1 CSPG4 HSPA1L VSTM2A ANKRD16 NBPF19 CCZ1B LTBP3 FGF17 BCO2 SPIN4 PMVK CENPP CCDC43 GATD1 PSMG2 EDNRA SLFN11 APOD ANKRD37 PTH2R SERPINB6 DNAAF11 SLC29A3 MCCC2 TEDC2 LSM8 NR2F6 JHY NUP35 ABCC12 CD226 DZIP1L FAM161A OCM2 CAP2 ARPP19 CLHC1 GATM PLD1 TMEM9 ZIC1 ZNF415 SCN11A ATP12A CDR2 CCDC126 NTAQ1 KREMEN1 ASIC3 HLA-B NEXN RABGGTA ADPRHL1 ADAM20 CLSPN FAM162B WDR75 CREG2 TIMM10B CIAO1 RILPL2 PILRA DDRGK1 MSL1 CPS1 LRRC20 CEBPD PLPPR3 SAMD9 CASP7 MMP15 OLR1 SP140L ATP6V1E2 PARP2 STEAP1 GTPBP6 FBXL12 ZNF875 SKOR1 ADAMTS9 TMEM160 UNC5B CRYAB ERAP1 INCENP PSD4 ECEL1 CCDC152 AKR7A2 MOBP AIFM2 CAPN13 DNPH1 DSE HMGCS1 ARHGEF28 COL5A3 ARHGEF26 DTYMK HEATR4 IKBKE CYP3A43 PTGES2 CHAF1A DNAJC5G CTSZ TBCA RNF187 ARHGAP27 METTL24 ODAD2 UCP3 CROCC POLE3 AHSA1 HS3ST4 NEB TMA7 THUMPD1 PARP10 PLS1 ZNF260 PARP16 PAWR SLC27A3 DHX37 IL16 ODF2 WDR18 DKK2 PHPT1 KCNJ8 NDRG1 EIF3CL LIPH ELAVL3 BRD3OS HEMK2 SOHLH1 ZIM2 MCM3 ACOT12 CFH AFAP1L2 FYRD1 LSP1 RPS15 TMEM74B ACSS1 KCNQ4 CRLF1 CCDC146 WARS1 CRYGS HACD1 AMER3 MLH1 CKAP2 ADAT1 SEC22B MAP3K20 SLC9A2 DNAH14 SLIT2 MXD3 SLC35A3 POM121C HMGB2 ABCG8 SPMIP4 OST4 TRAF1 SIRT3 PALLD ABRACL SHF IL13RA2 RPS25 CDCA7 C2CD4C BOC ITPRID1 RPL39 MAEL GAA RBM11 CCDC158 PDE6B DNAJC12 TPM4 FSIP1 PIGBOS1 ZNF280B COA7 PARP14 SCNN1G PEG3 GSDME LHPP NRSN2 NDUFB4 FZD6 C21orf58 RPL28 SLC26A8 CRHR2 PKP2 EAF2 HAS1 PYROXD2 WBP2NL PPDPF COL28A1 BAG3 IGFBP3 CDHR1 UQCR10 MOSMO TIMELESS ARMC5 GLT8D2 PICK1 MTG1 HSD17B14 TMEM44 CEND1 BET1 TMEM182 MTUS1 BDH1 KNSTRN PAQR4 ZNF594 HCN3 KCNJ9 TRPV1 MYCN MPO KRABD1 NR1H3 NXPH1 LRRC2 YJEFN3 OTULINL MYBBP1A LPXN TSPAN19 PCNT ADAMTS7 GDF10 TMEM200C MCHR2 CILP TLK2 TMEM14C EPCAM IGF2BP3 H2BC5 EFHD2 ATG12 GPX3 CCDC3 PHKG1 SLC38A11 ATP2A3 PLAC8L1 PPM1M CMPK2 CREB3L1 PISD C6orf163 COL5A2 GSS CSTPP1 DDX60 ALDH9A1 HOOK2 MERTK BEX5 TRIOBP FOXRED2 KLF13 MMS22L ZMAT2 HMGCLL1 C2orf92 TUBA1B PHYKPL ENOX2 FAM174A HCN2 MRPS23 NPM2 SMOC1 KCNJ16 NOS2 TPBG ADGRA2 PGD GRINA PRELID2 TRIM25 ZDHHC3 BRME1 CEBPZOS DHX34 CYTH1 IRAG2 BCAR3 PTK7 NAAA TRIM22 SEMA5B RPAIN ZNF726 TRAPPC5 MCTP2 TDRD9 MOB3A ASIC4 MTX3 CRISPLD2 SPMIP5 HMGB3 NEDD9 POPDC3 ZNG1A CCDC14 GDF11 PRR7 CDHR2 CAP1 LPIN3 MUC20 TRO ATIC TBC1D13 UBE2I GOLT1B PHLDA3 CYP1B1 ARK2C EEF2KMT CCDC80 ARLN SYNPO2 CCDC154 CCDC125 RPS7 HPS1 ZDHHC13 RAB40A GOLGA7B APC2 HPSE SDHD RASSF2 MRPL10 HMGB1 HES4 EFCAB6 ZNF396 SERPINF1 FBXW12 CYP2C8 LRRK1 ENDOV ZNF680 ACAT2 TRIM5 MESP1 UPP1 ECHDC2 RAB8A MON1B GAS2L3 FGF5 MTBP GSTK1 CD274 ASAH2B CFAP44 CCDC68 CAT FBXW5 SORBS3 DTX3 TMEM234 ENPEP MSH4 CYB561 PARPBP FHIP2B DNALI1

Column: pnas.2011884117.sd12.xlsx-downregulated_DE_genes-GABA_RNA_Hu-down-DE_genes
Genes (278): PPP1R13L PLEKHG4B RSPH10B2 OPALIN GLT1D1 ANKDD1B PTEN PLXNB3 SHROOM4 DUSP16 C10orf90 DCAF4L1 ASB5 MN1 PLCG2 FAM170A PADI2 MMEL1 AK7 LIN7C MAP7D3 ARMH1 KCNA1 RPS4Y2 MEIS2 ITPKA COL11A1 SMOC1 LAMB2 BTF3L4 LRRC61 ZNF566 TGM3 ZNF185 ZNF354C CCNA2 SKIDA1 ENPP5 CSRP2 LCP2 DLC1 RPA1 FOXO1 DOCK5 KHK PTPN3 PNPLA3 IL12RB2 LRIG1 CRYZ WDR3 BPIFC PLEKHM3 FSTL1 DCDC1 PDE9A DENND3 ARAP2 SLFNL1 ATXN7L3B ZFHX3 IFI6 MAP3K19 HS3ST1 ATF2 ENPP2 HNRNPUL2 CXXC5 MTFR2 GDPD1 SPATA45 G0S2 DCLK3 STC2 SMIM13 EFEMP1 ABCC6 ZNF107 CCSAP ST18 SWAP70 HS6ST3 CHRNB1 CRIM1 YAF2 RWDD4 LZTS1 TSHZ2 PLA2G4B SAMSN1 DPF3 DYRK4 SEZ6L ZSCAN1 KLHL40 GPC4 HEG1 RTL9 PAG1 PPIL6 ZCCHC24 LSM3 PLIN1 SLITRK5 NOD1 SYDE2 ITGA4 LRTM3 SPON1 ZWINT CISD1 PYCR1 INF2 ATP23 MLLT11 FKBP5 ECRG4 PLCXD2 SAE1 UNC5B MRTO4 POU3F3 ZNF704 CCL4L2 HTATIP2 OPLAH UBE2L3 MYCBPAP NUAK2 SOSTDC1 TTC32 CREB3L3 SRR KCTD12 LYRM4 DRC1 ABCA8 HLA-E NDUFB2 MAG OAS3 CCNY TEF TRMT10B PUDP EEF1AKMT1 ARSL RASSF3 PLEKHH2 KLHL4 PREX1 KIF7 ZBTB7C ADCY10 AKAP5 CECR2 CASP1 SRL SMAD9 COL15A1 EPHA5 S100A1 SHROOM1 RNF38 DRC7 FANCA H2BC12 CA10 IFNE RHOB GMPR DNAI3 TDRD12 PODN IRS2 IGFL1 ASPA OGFRL1 ACP7 DPH5 ZDHHC1 PTMA NBR1 SOWAHA GOLGA8A COL14A1 FAM194C LAMB3 HSPB6 GET1 TXN2 ZNF114 MVB12B ZNF16 COL5A1 RXFP1 SPARC RGS22 EVI5 LAMA1 ECE1 CLIP1 PTHLH IGDCC4 BAZ1A PROP1 TAFA1 CCDC185 PLEKHG1 MAP3K20 PMP2 BMP4 BTG2 RCVRN NECAB1 F2 SERPINB1 ANXA5 ID4 HYCC1 PNLDC1 ZNF350 C18orf54 KCNN3 NDUFA1 HPN SMAD3 ARRDC2 UBE2Q2 MCUB KRT17 LRP4 BCL2L11 TNS3 SCUBE1 EVPL FERMT1 MME ZNF624 RBM4B CCDC181 ERICH2 IL20RA NRG4 HNRNPA0 CCDC190 NET1 PARP4 LAPTM4A HEPH COL5A2 RPL35A RSPO2 PLK4 SMPD2 SENP3 TP53I11 FYCO1 MPC2 ANTXR2 PRAG1 CABCOCO1 ELOVL2 CDH26 LAMA3 CDH24 MMP21 ADSS1 ADAMTS3 PCBD2 ASB2 PTCHD1 CASP6 MEGF10 MT-CYB ORC6 PHF6 ATP6V1C2
